Gene lists read by software from the paper's tables and supplementary files (Rummagene). Names were converted to human gene symbols, whatever the organism studied; row order is not kept.

Genes (8): IL13, IL2, IL9, IL6, IL5, IL17A, IL10, IL22
Column: mv-v18-219.nxml--Cytokines_studied
Caption: IL-13, IL-17A, and TNF-α demonstrated no significant difference in patients compared to the controls (**Table 2**)  IL-1β, IL-2, IL-5, IL-6, IL-10, IL-13, IL-17A, IL-22, TNF-α in the serum samples of T2DM and control patients (pg/ml)IL-1βIL-2IL-5IL-6IL-9IL-10IL-13IL-17AIL-22TNF-α

Paper: PMC3272054
